Paper: PMC10296032
Source: Rummagene, which extracts columns of genes from supplementary tables. Genes are given as human symbols even where the study used another organism, and not in the table's order.

Column: biomedicines-11-01619.pdf-1-Gene_Symbol
Genes (6): SLC6A4 ACTB TPH1 KRT7 MAOA YWHAZ
